Paper: PMC12448905 (part 1 of 2)
Gene lists read by software from the paper's tables and supplementary files (Rummagene). Names were converted to human gene symbols, whatever the organism studied; row order is not kept.

Column: vlaf042_supplementary_data.pdf-1-C1
Genes (9): C12orf57, C2, C3, C4A, C5, C6, C7, C9, SUPT20H

Column: vlaf042_supplementary_data.pdf-3-Unnamed_2
Genes (69): ADAMTSL2, ANO9, ATF5, AUNIP, BHLHE41, CD82, CH25H, CHI3L1, CHI3L2, COL22A1, CST1, CX3CL1, CYP7B1, DCLK1, DIO2, DNAH11, DYSF, EGFL6, EML5, ENC1, GALNT18, GPR39, GPR68, ICAM1, IL27RA, IL33, IL7R, ITGAV, KRT17, KYNU, LAMC2, LVRN, MAP3K9, MMP3, MMP9, MOB3B, MTSS1, NAV3, NETO1, NFE2L3, NFKB2, NFKBIA, NFKBIE, NUAK2, PAPLN, PLA2G4C, RASGRP3, RELB, REPS2, RFTN1, RGS1, RHBDF2, RHBDL2, RIBC2, SLC22A23, SLC28A3, ST8SIA6, STRIP2, TDO2, TNFAIP3, TNFRSF9, TNFSF18, TRAF1, TRAF3, TRIM47, TYMP, VNN1, VXN, ZFHX2

Column: vlaf042_supplementary_data.pdf-4-CDX1
Genes (65): ABCB1, ADAMTSL3, ADHFE1, ADTRP, ALDH1A3, APOL3, BCL3, CAMK1D, CCDC88C, CCL2, CILP2, CIMAP1B, CITED4, COL19A1, CPM, CSF1, CXCL10, CYTH4, DCBLD2, DDIAS, DGAT2, E2F2, E2F7, E2F8, FOSL1, GATA6, GINS3, HES4, IFIH1, IRAK2, IRF1, JAK3, KCNN2, KCNS3, L1CAM, LIF, MAP3K14, MAP7, MOXD1, NCEH1, NKX3-1, PDPN, PMAIP1, POLE2, PRSS36, PTGFR, RELN, SAMD10, SERPINE2, SHH, SLC35F2, SLC44A4, SLC7A2, SULT1C4, TAFA3, TAP1, TEDC1, TJP2, TMPPE, TNFRSF1B, TRAF2, WDR62, WWC1, ZNF267, ZSWIM4

Column: vlaf042_supplementary_data.pdf-5-AC004656
Genes (67): ABHD2, ADAMTS8, APOL6, BACC1, BLM, BMP2, BRCA1, BRCA2, C3orf52, CD274, CDC25A, CDCA5, CDCA7, CDH11, CFB, CLCA2, CNTNAP1, F2RL3, FANCA, FRMD6, GABRA2, GDF5, GINS2, GJC1, GLRB, GPR176, HAUS8, HES1, HFE, HIVEP3, HLA-B, HSPA12A, KCNK2, KCTD8, LMNB1, LRIG1, LRRC36, MASTL, MCM2, MGP, MSC, ORC6, OSMR, PAQR4, PAQR5, PARD3B, PIM3, PLAAT4, PLXDC1, PNO1, PNP, PSMB9, PTGES, PTGIR, PUS7, RASSF5, RFC3, RNF145, RRS1, SOD2, SQOR, TACSTD2, TNS3, UCK2, USP49, XRCC2, ZNF385D

Column: vlaf042_supplementary_data.pdf-6-MAP3K5
Genes (75): ABCC3, ADAM19, ADAMTS3, AKAP6, ANK2, APLF, ARID3B, ATAD2, BCL2, BHLHE40, CCDC28B, CCNF, CD58, CHAC2, CTPS1, CYFIP2, DRAM1, DUSP8, EMID1, ERAP1, FAM111A, FBXO34, FBXO48, FGD6, FGF2, FMNL1, GAL, HAPLN3, HTR7, ITGA11, ITGA2, ITPR1, KHK, KLHL5, LACTB, LRATD2, MAP3K7CL, MCM3, MCM5, NAMPT, NDC1, NFKB1, NME1, NOC3L, OAS3, PANX1, PIGW, PLAU, PPP1R12B, PSMB10, PSME2, RFK, RIPOR3, RNF207, SASS6, SDF2L1, SLC16A6, SLC31A2, SLFN11, SOCS2, SQSTM1, SYNJ2, TFPI2, TLCD1, TLR2, TMTC2, TNFAIP8, TPMT, TYMS, URB2, USP18, VEGFC, WDHD1, WDR76, ZNF90

Column: vlaf042_supplementary_data.pdf-7-ARHGEF4
Genes (77): ABHD3, ACHE, AK4, ALDH1B1, ANOS1, BARD1, BRI3BP, BTN2A2, C1R, C1S, CACNA1G, CADM1, CAMK2B, CCDC86, CD74, CDC7, CDCP1, CENPL, CEP128, CISH, CPA4, DAG1, DDX21, DTWD2, DUSP10, E2F5, ECT2, EME1, EVA1C, FAS, FICD, FILIP1L, FLI1, FMN1, HS3ST1, IFRD2, IL20RB, IL33R, IL6ST, INA, KNTC1, KRT80, LAMA1, LIMD2, MBOAT1, MCUB, MYO1E, NPAS2, NR2C2AP, NTM, NUP35, OLR1, PHLDA2, POLA2, PTGDR2, RAB23, RAMP1, RARRES2, RASD1, RBL1, RELT, RFC4, RIMS1, ROBO1, SBNO2, SCAI, SERPINE1, SLC15A3, SLC2A6, SLC30A1, SPINT2, SYNGR2, TMEM170A, TMEM171, UBE2T, WDR4, WNT10B

Column: vlaf042_supplementary_data.pdf-8-CBLN2
Genes (71): ABCG2, ADAP1, AGMAT, APCDD1L, ARMC9, BATF3, CDH2, CITED2, CLDN4, CLDN5, CNTN3, COL7A1, DACH1, DDIT4L, DUSP1, FLRT2, GLI1, GNAL, GPR3, GSG1, HK1, HRH1, HTR2B, IER2, IL17RA, IL18R1, INSIG1, JADE1, JCAD, KDR, KIAA1549L, KIRREL3, KRT18, LIPG, LOXL3, LRRC8B, LRRC8D, MEST, MXRA5, MYB, MYH15, NCF2, NFIL3, NR0B1, NTN1, OPCML, PCSK9, PKD2, POSTN, PRR16, PTPRE, PTPRQ, RGMB, RGS4, RORB, SAPCD2, SCARF1, SCN11A, SERPINB7, SFRP1, SIPA1L2, SLC26A6, SLC39A8, SLC45A3, SOX11, TNFRSF21, TRIM55, TSPAN13, UCN2, VDR, ZFP36

Column: vlaf042_supplementary_data.pdf-9-SPTBN5
Genes (74): ABTB2, ACAT2, ACP3, ADAMTS12, ADAMTS14, ADCY3, AGTR1, ARL4C, ASPHD2, BIRC5, C6orf141, CAPN2, CCDC71L, CDC25C, CDKN3, COL6A1, CRACR2A, DHCR7, DOK1, DUSP6, EIF4A1, ENDOD1, EVA1A, FBN2, FOXM1, FRMD4A, FST, GCLM, HMGCR, HMGCS1, ISG20, KCNK6, KIF20A, LDLR, LMCD1, LRP8, MACIR, MAMLD1, MEX3B, MVD, MYOF, NDFIP2, OXTR, PALM2AKAP2, PAM, PCDH7, PDGFB, PFKFB4, PITRM1, PKIB, PLK1, PLXNA2, RACGAP1, RASGRF2, RUNX2, SERPINB6, SH3RF3, SHROOM3, SLC2A1, SLC7A11, SNPH, SOCS1, SPRY2, TBC1D19, TBXAS1, TCAF2, TK1, TMTC1, TNXB, TPX2, TROAP, TRPC4, TUBB4B, WNT9A

Column: vlaf042_supplementary_data.pdf-10-EBP
Genes (71): ACTG2, AMIGO2, AMOTL2, ANLN, APOL1, ARNT2, ASPM, CARD9, CCDC170, CDC20, CEMIP, CENPF, CENPI, CENPK, CENPM, CEP43, CHAC1, CLSPN, CNN1, COBLL1, CRYBG1, CXCL2, DHODH, DLGAP5, ELF3, FAM241A, FGF1, GINS1, GPR37, GTSE1, HELLS, HJURP, HMMR, HTR2A, IER3, IL13RA2, KCNH1, KIF14, KIF18A, KIF4A, LAMP3, LIPT2, LMOD1, MAFF, MB21D2, MEOX1, NEDD9, NEIL3, NEK2, NFKBIZ, NRXN3, OIP5, PIMREG, PLA2G3, POLQ, POLR1G, PPFIBP2, PRAG1, RAD51AP1, RAD54L, RFXAP, SPAG1, SPAG5, ST8SIA1, TACC3, TRIP13, TTK, VLDLR, ZC3H12A, ZNF469, ZWINT

Column: vlaf042_supplementary_data.pdf-11-XAF1
Genes (76): ACSL5, ADAM8, APOBEC3B, B4GALNT2, BIRC3, BUB1, C3, CCNB1, CDCA2, CDCA8, CDH4, CDK1, CENPE, CEP55, CLDN1, CTSS, CXADR, CXCL1, CXCL5, CXCL6, CXCL8, DERL3, EHF, ESPL1, FAM111B, FANCD2, FEN1, HASPIN, HBEGF, HDAC9, HSPB3, IL15RA, IL32, IL34, IL4I1, INMT, IQGAP3, ITPRIPL1, JUNB, KCNA3, KIF15, KIF18B, KIF20B, KIF23, KIF24, KIF2C, KNL1, LYPD1, MAD2L1, MAP3K8, MELK, MICAL2, MKI67, NUF2, NUSAP1, PARM1, PLK4, POU2F2, PTX3, RECQL4, RRAD, SCUBE3, SH2D5, SKA3, SLC1A1, SPC24, SPHK1, STX11, TAC3, TAF4B, TCF19, TNFSF15, TNFSF4, TTC9, UHRF1, VCAM1

Column: vlaf042_supplementary_data.pdf-12-GRAMD2B
Genes (76): ADM2, ALPK2, ANKRD1, ANXA8L1, ASF1B, ATAD5, BMAL2, BUB1B, CCL26, CCN1, CCN4, CCNE2, CD200, CDC45, CDC6, CDH6, CENPA, CENPU, CKAP2L, DEPDC1, DEPP1, DIAPH3, DLL4, DNAH5, DTL, E2F1, EDN1, ERCC6L, ESCO2, EXO1, FJX1, GFRA1, INHBE, KIFC1, KLF2, KLF5, MCM10, MFSD2A, MYBL1, MYBL2, NCAPG, NCAPH, NDC80, NLRP10, NNMT, NOCT, NOG, P3H2, PBK, PDCD1LG2, PKMYT1, PRC1, PTGER4, QPCT, RAD51, RNF144B, RRM2, SACK1D, SGMS2, SGO1, SHCBP1, SKA1, SLC39A14, SLC7A1, SLC7A5, SLIT2, SPC25, SPP1, SULF1, TFRC, TICAM1, TICRR, TOP2A, UBE2C, UGCG, ZNF367

Column: vlaf042_supplementary_data.pdf-18-ADAMTS3
Genes (42): AK4, ALDH1A3, APLF, ARID3B, B4GALNT2, BCL2, C1R, C1S, CFB, CIMAP1B, CXCL1, CXCL10, CXCL8, CYP7B1, DEPP1, DIO2, EMID1, FBXO48, FILIP1L, HES4, ITGA2, MAP3K5, MSC, MTSS1, NPAS2, NTM, PDPN, RASSF5, RELN, RNF207, ROBO1, SHH, SLC30A1, SLC7A2, SQSTM1, TACSTD2, TMEM170A, TMPPE, TMTC2, TNFSF15, USP18, ZNF90

Column: vlaf042_supplementary_data.pdf-19-MCUB
Genes (58): ABCB1, BIRC3, BRCA1, CCDC88C, CD74, CD82, CDC7, CEP128, CHI3L2, CX3CL1, CYFIP2, CYTH4, DCBLD2, DERL3, DGAT2, E2F1, E2F2, FAS, HDAC9, ICAM1, IL27RA, IL32, IL4I1, KCNN2, LAMC2, MAP3K14, MAP3K9, MCM2, MCM5, MMP9, NAV3, NDC1, NFE2L3, NFKB2, NFKBIA, ORC6, P3H2, PAPLN, POLA2, POLE2, POU2F2, PSME2, PUS7, RBL1, RELB, RELT, RGS1, SBNO2, SLC39A14, SYNJ2, TFRC, TNFRSF1B, TNFRSF9, TRAF1, TYMP, UBE2T, WDR62, WDR76

Column: vlaf042_supplementary_data.pdf-20-PLA2G4C
Genes (59): ABCC3, APOL3, AUNIP, BHLHE41, BTN2A2, C3, C3orf52, CCL2, CD274, CD58, CDX1, CENPL, CNTNAP1, CXCL6, DNAH11, E2F8, ECT2, F2RL3, GALNT18, GDF5, GINS2, GLRB, GPR68, HBEGF, HIVEP3, IFIH1, IRF1, KYNU, LMNB1, MAP3K8, MASTL, MCM3, MOB3B, NFKB1, OAS3, PANX1, PARD3B, PLAU, PNO1, POM121, QPCT, RHBDF2, RIBC2, SAMD10, SDF2L1, SERPINE1, SLC15A3, SLC1A1, SLC35F2, SOCS2, STRIP2, SYNGR2, TJP2, TNFAIP3, TNFSF18, TNFSF4, TRAF2, VNN1, WWC1

Column: vlaf042_supplementary_data.pdf-21-TRAF3
Genes (58): ADAM19, ADHFE1, ALDH1B1, ANK2, ATAD2, BARD1, BHLHE40, BRCA2, CDCA5, CDCA7, CDH11, CH25H, CHAC2, CPM, DCLK1, DUSP10, E2F5, EME1, FLI1, FRMD6, GATA6, GRAMD2B, HAUS8, IL33, IL34, INA, IRAK2, ITGAV, ITPR1, KHK, LIMD2, LRIG1, NCEH1, NFKBIE, PLAAT4, PMAIP1, RAMP1, RASGRP3, RFC3, RFK, RFTN1, RNF145, SASS6, ST8SIA6, STX11, TDO2, TLR2, TNFAIP8, TNS3, TPMT, TRIM47, UCK2, UGCG, URB2, VEGFC, ZFHX2, ZNF385D, ZSWIM4

Column: vlaf042_supplementary_data.pdf-22-MYO1E
Genes (60): ABHD3, ATF5, CCDC28B, CCNF, CDC25A, CDCP1, CILP2, CLDN1, COL22A1, CST1, CTPS1, CTSS, CXCL5, DAG1, DDIAS, DDX21, DTWD2, E2F7, EML5, ENC1, ERAP1, EVA1C, FAM111A, FOSL1, GPR176, HSPA12A, IL7R, KCNA3, KCNS3, KRT80, LRATD2, LRRC36, LVRN, MBOAT1, NETO1, NKX3-1, NOC3L, NUAK2, NUP35, OLR1, PAQR4, PLXDC1, PTGER4, PTGIR, REPS2, RFC4, RHBDL2, RRAD, SCAI, SGMS2, SLC2A6, SLFN11, TAC3, TAP1, TLCD1, TYMS, USP49, VXN, WDR4, WNT10B

Column: vlaf042_supplementary_data.pdf-23-PRSS36
Genes (44): ALPK2, ANO9, APOL6, ATP6V0E1, BACC1, BLM, BRI3BP, CADM1, CAMK1D, CITED4, CSF1, DUSP8, EGFL6, FANCA, FBXO34, FGD6, FICD, FJX1, FMN1, FMNL1, GINS3, GJC1, GPR39, HFE, HLA-B, IFRD2, KCTD8, KNTC1, L1CAM, NME1, NR2C2AP, PHLDA2, PIM3, PNP, PSMB10, PSMB9, RRS1, SLC28A3, SLC44A4, SULT1C4, TEDC1, WDHD1, XRCC2, ZNF267

Column: vlaf042_supplementary_data.pdf-24-AL09686
Genes (46): ABTB2, ACP3, ADAMTS1, ADCY3, AGTR1, ARL14, ARL4C, ASPHD2, C6orf141, CARD9, CLCA1, COL17A1, DOK1, FBN2, FST, GADL1, GNAL, HMGCR, HS6ST3, KCNQ5, KDR, LOXL3, MACIR, MEX3B, NCF2, NR0B1, OPCML, PDGFB, PFKFB4, PIGW, PTGDR, PTPRQ, SCARF1, SCN11A, SERPINB6, SLC26A6, SLC2A1, SLC7A11, SMCO2, SOCS1, SPTBN5, TBC1D19, TBXAS1, TNXB, WNT9A, ZFP36

Column: vlaf042_supplementary_data.pdf-25-ST14
Genes (36): AMZ1, ASB2, AURKA, AURKB, CCL7, CDCA3, CIITA, CST2, CST4, DEPDC1B, DPY19L2, DRD1, EGR2, ETV7, EVI2A, EVI2B, FBXO43, IL6, IRX3, KCNAB1, KY, LGI2, MMP13, NIPAL4, OVCH1, PECAM1, POU2AF3, PRSS22, PTHLH, SLC22A16, STAC, SUSD4, SYT9, VENTX, ZNF114, ZNF724

Column: vlaf042_supplementary_data.pdf-26-C1QTNF1
Genes (51): ABCA3, ABCC9, ACTC1, ANKRD61, C1QTNF1, CCNA2, CCNB2, CKS2, CNTF, DBF4, DOCK2, EPHA2, EPHB1, FAM241A, FANCB, FANCI, FGF5, GAS2L3, GCNT4, INCENP, KIF11, KRT81, MICAL2, MTFR2, NCALD, NCR3LG1, NFAM1, NOP16, NR1I2, ORC1, PLD5, POC1A, PPM1L, PSG1, PTGIS, PTTG1, RASGRF1, RGS3, RNF19B, RTL3, SEMA7A, SERPINB2, SGO2, SLCO2A1, SNTG1, STIL, TAP2, TUBA1C, XRCC3, ZC3H12A, ZNF726

Column: vlaf042_supplementary_data.pdf-27-CHAF1A
Genes (46): AFAP1, AMD1, C9orf40, CCDC81, CCNE1, CDCA4, CENPN, CHAF1B, CKAP2, CMKLR2, DDO, DUSP5, EFNB2, ETS1, FGF1, GADD45A, GGH, GPC5, H2AX, HHIP, HPDL, KCND3, KPNA2, LRRC4, LYPD6, MGLL, MICB, MND1, MTFP1, MYC, NCAPG2, NECTIN3, NFKBIZ, NGF, NIPA1, NTF3, PIK3CD, PKN3, RBBP8, REL, SLC22A4, SLC25A19, SRGN, TUBA1B, WDR89, YRDC

Column: vlaf042_supplementary_data.pdf-28-EZR
Genes (52): ARHGEF3, ATF3, ATP10A, ATP6V0E2, CGAS, EGFLAM, EZH2, FBXO45, FBXO5, FXN, GCNT2, GINS4, GMNN, GMPR, HACD1, HIVEP2, HMSD, HROB, ID3, LMNB2, LYAR, MAFF, MARS2, MCM4, MCM6, MCM8, MET, MME, MYEF2, MZT1, NCAPD3, NOP2, PGP, PODXL, POLA1, PPIF, PRR22, PTGS2, PUS1, SIPA1L3, STK26, SUV39H2, SYBU, TBC1D4, TIMELESS, TOMM34, TRIM14, USP31, VRK1, WNT5B, WSCD1, ZNF710

Column: vlaf042_supplementary_data.pdf-29-GPAT3
Genes (54): ABCE1, ACOT7, ARHGEF2, BORA, BRIP1, C5orf34, CCDC15, CXCL2, CYCS, DMC1, DNMT1, DOCK9, DUSP2, EHD1, EXOSC5, FARSB, GPATCH4, GREM1, HEATR3, HIVEP1, HMGB2, IER3, JPT2, KIAA1671, KIF21A, KIF22, LRR1, LYN, MB21D2, MCM7, MLKL, MMS22L, MTHFD1, NIP7, NOLC1, PARP1, PLAAT3, POLR3G, RFC2, RFLNB, RHPN2, RRP9, SCFD2, SERPINB8, SHMT1, STEAP1B, SUV39H1, TANGO6, TNC, UAP1, UBE2S, UTP15, WNT7B, ZDHHC14

Column: vlaf042_supplementary_data.pdf-30-C11orf70
Genes (58): AEN, AGPAT5, AKAP5, ALPK3, ANXA2, ATP5MC1, BNC1, CAP2, CENPW, CIT, DOP1B, DSCC1, DSN1, E2F3, EHD4, EXOC6, HACD2, HSPB7, HYLS1, KBTBD11, KCNN4, KITLG, KNSTRN, KRT7, L2HGDH, LIN9, LRRC8C, LYSMD2, MAMDC2, MAP2K3, PCNA, PFAS, PLAUR, PLD6, POPDC3, PPAN, PPAT, PPRC1, PRLR, PSMC3IP, RAB3B, RFWD3, RPL36A, S100A3, SGK3, SH2D4A, SLC16A12, SMCO4, SPDL1, TARBP1, TEDC2, THOP1, TMEM87B, USP1, WDR43, ZDHHC23, ZGRF1, ZNF257

Column: vlaf042_supplementary_data.pdf-31-MYO1D
Genes (58): AFF3, AMIGO2, AMOTL2, BRIX1, C1GALT1, CHAC1, CYLD, DKC1, EIF5A, ENO1, FAM110A, GALNT7, GCSH, GJD3, HMBS, IP6K3, ITGA6, ITPRIPL2, JPT1, LIN52, LZTS1, ME2, MORC4, MTHFD2, MYO10, NPB, NSD2, ORAI1, PEX5L, PFKP, PGAM5, PLCL2, PLXNA1, POLD1, POLD3, POP1, PPA1, PPP2R3A, PRR11, PSMA3, PSMD14, PYCR3, RAC3, RANGAP1, ROBO4, SEC23B, SFMBT1, SLC25A4, SRM, STAP2, TDP1, TOMM40, TONSL, TRAIP, TSLIG3A, VEPH1, VPS37C, XYLT1

Column: vlaf042_supplementary_data.pdf-32-TRIM25
Genes (57): ALYREF, BEND6, BID, BOLA3, CHN1, CNOT9, COL6A2, DCLRE1B, DDAH1, DHCR24, DNAJC9, DOCK10, DUSP7, EEF1E1, FIGNL1, HERC6, KBTBD8, KLHL23, LDHA, LIG1, LMO7, LRAT, MCAM, MRTO4, MXD1, NRIP2, NUP188, NUP62, ODC1, PDE12, PKM, PNPT1, PSG5, RFX8, RRP15, RUVBL1, SAMHD1, SCLT1, SDC4, SLC16A3, SLC25A22, SLC25A3, SLC7A6, SLC9B2, SNRPD1, SPAG1, SYNM, TAPBPL, TEX2, TIGAR, TM7SF3, TMEM14B, TTLL4, TUBB2A, UCHL3, UTP20, ZNF280B

Column: vlaf042_supplementary_data.pdf-33-OTUD4
Genes (54): AIFM2, ATP8B1, AZIN1, BCL7A, C4orf46, CDT1, CHTF18, CKS1B, DCLK2, DHFR, DTYMK, EIF4EBP1, FABP3, FDPS, GRWD1, GTF3A, HABP4, HAGH, HNRNPAB, ICMT, INHBA, IRAK1, KLF10, LOX, LRP12, LTV1, MAK16, METTL1, MMP11, MRPL12, NEGR1, NFKBIB, NOP56, NUDT15, NUP205, NXT1, PAK1IP1, PPFIBP1, RAI14, RILP, RRAS2, SELENOT, SERTAD1, SLC5A3, SNRPA1, SRFBP1, SSH1, TAF13, TRIM16, TTLL12, USP13, UTP4, ZMYND19, ZNF365

Column: vlaf042_supplementary_data.pdf-34-CSTF2
Genes (59): ACACA, ANKRD34A, BBC3, BCL7B, BYSL, CADPS2, CCT5, CDKN2C, CEP85, CFAP251, CORO1C, CSE1L, DDX20, DPF1, ERCC2, FASN, FOXC2, GCNT1, GGCT, GPN3, GTPBP4, HAUS6, HSPA14, IER5, LRRFIP1, MFHAS1, MID1IP1, MVK, NAA15, NFE2L1, NRGN, NUDCD1, OGFOD1, PAG1, PAICS, PARP2, PDLIM4, POLE, POLE3, POLR1A, PRIM1, PUM3, QTRT2, RAD18, RAN, RFC5, SEH1L, SLC19A1, SMURF2, SNRNP40, SNRPB, SRPRB, TLNRD1, TUBB6, TUBG1, TWNK, YWHAH, ZMIZ2, ZWILCH

Column: vlaf042_supplementary_data.pdf-35-HSD17B7
Genes (59): ANLN, APOL1, ASF1B, ASPM, ATAD3A, ATG7, BMAL2, CD200, CDC20, CDC45, CDC6, CDH6, CEMIP2, CENPA, CENPF, CENPI, CENPM, CEP83, CLSPN, COA7, COBLL1, CRYBG1, DCC, DEPDC1, DHODH, ERN1, GINS1, GNL3, GTSE1, HELLS, HMMR, HTR2A, KIF14, KIF4A, KLF5, MCM10, MEOX1, MYBL2, NCAPG, NDC80, NEIL3, NEK2, OIP5, PLA2G3, POLQ, POLR1G, PPIL1, PSEN2, PTRH2, RAD51, RAD54L, SACK1D, SLC43A3, SPAG5, ST8SIA1, TACC3, TRIP13, TTK, VOPP1

Column: vlaf042_supplementary_data.pdf-36-NCAPH
Genes (60): ADAM8, ADM2, ANKRD1, BUB1B, CCNB1, CDCA8, CENPE, CENPK, CENPU, CEP55, CXADR, DIAPH3, DLGAP5, DLL4, DTL, EHF, ESPL1, FANCD2, HJURP, IL13RA2, IL15RA, KIF15, KIF18A, KIF20B, KIF23, KIF2C, KNL1, LYPD1, MAD2L1, MELK, MICAL2, MKI67, NNMT, NOCT, NUF2, NUSAP1, PIMREG, PKMYT1, PLK4, PTX3, RECQL4, SCUBE3, SGO1, SKA1, SKA3, SLC7A1, SLIT2, SPC24, SPC25, SULF1, TAF4B, TCF19, TICAM1, TICRR, TOP2A, TTC9, VCAM1, XAF1, ZNF367, ZWINT

Column: vlaf042_supplementary_data.pdf-37-PBK
Genes (55): ACSL5, ANOS1, ATAD5, BIRC5, BUB1, CAMK2B, CCL26, CCNE2, CDCA2, CDH4, CDK1, CDKN3, CKAP2L, DSP, EDN1, ERCC6L, ESCO2, EXO1, FAM111B, FEN1, GCLM, HASPIN, HS3ST1, HSPB3, INMT, IQGAP3, ITPRIPL1, JADE1, JUNB, KCNK6, KIF18B, KIF24, KIFC1, LIPG, LMCD1, MAMLD1, MFSD2A, MXRA5, MYBL1, NDFIP2, NLRP10, NOG, NTN1, PLXNA2, PRC1, RIMS1, RRM2, SH2D5, SHCBP1, SLC7A5, SNPH, SPHK1, TPX2, UBE2C, UHRF1

Column: vlaf042_supplementary_data.pdf-38-SFRP1
Genes (60): ABCG2, ACAT2, ADAP1, AGMAT, ARMC9, BATF3, CBLN2, CCDC86, CCN1, CISH, CNTN3, COL6A1, COL7A1, CPA4, CRACR2A, CSRNP1, DDIT4L, DUSP1, DUSP6, EGR1, EVA1A, FOXM1, GLI1, GSG1, HMGCS1, HTR2B, IL18R1, IL33R, INHBE, KIAA1549, KIF20A, KLF2, KRT18, LDLR, MEST, MYB, MYH15, MYOF, PITRM1, PKD2, PKIB, POSTN, PSAT1, PTPRE, RASD1, RASGRF2, RGS4, RNF144B, RUNX2, SHROOM3, SIPA1L2, SLC39A8, SPP1, SPRY2, TMTC1, TROAP, TRPC4, TSPAN13, UCN2, VDR

Column: vlaf042_supplementary_data.pdf-39-PAM
Genes (55): ADAMTS1, ANXA8L1, APCDD1L, ARHGAP1, CAPN2, CCDC71L, CDC25C, CDH2, CITED2, CLDN4, CLDN5, DHCR7, EBP, EIF4A1, ENDOD1, FLRT2, FRMD4A, GPR3, HK1, HRH1, IER2, IL17RA, IL20RB, INSIG1, ISG20, JCAD, KIRREL3, LRP8, LRRC8B, LRRC8D, MVD, NFIL3, OXTR, PALM2AKAP2, PCDH7, PCSK9, PLK1, PPFIBP2, PRR16, PTGDR2, RACGAP1, RGMB, RORB, SAPCD2, SERPINB7, SH3RF3, SLC45A3, SOX11, SPINT2, TCAF2, TK1, TMEM171, TNFRSF21, TRIM55, TUBB4B

Column: vlaf042_supplementary_data.pdf-48-CACNB2
Genes (42): ACTC1, AKAP5, ANOS1, ASRGL1, AURKB, CDC25C, CDCA3, CLDN16, CMKLR2, COXFA4L3, CPA4, DEPDC1B, DMC1, ELN, FANCB, FBXO43, GCNT4, GPR3, HIVEP1, IDO1, IL20RB, INHBA, KIAA1671, LRRC15, MAMDC2, MTFR2, MTMR7, NCR3LG1, ORC1, PKN3, PLS1, PRLR, RHEBL1, SERPINB2, SERPINB8, ST6GAL2, SYT2, TDRKH, TMC7, TPX2, XRCC3, ZNF726

Column: vlaf042_supplementary_data.pdf-49-ARHGAP1
Genes (57): AFAP1, AGMAT, BIRC5, BRIP1, CHAF1A, CHAF1B, CHRNB3, CLN3, CRACR2A, DDIT4L, FAM53A, FANCI, FDCSP, FGF5, GADD45A, GCNT2, GJD3, HHIP, HIVEP2, HMSD, IP6K3, KIF11, LGI2, LRP8, LYN, MAMLD1, MCM6, MGLL, MICAL2, NALCN, NTF3, OGFRL1, PAG1, PDGFB, PLCL2, PPM1L, PSG5, RAB3B, RBBP8, RERG, RGMB, SERPINB7, SHMT1, SLC11A2, SLC20A2, SLC22A4, SLC43A3, SPIB, STIL, TAP2, TEAD4, TRIM14, TRIO, TROAP, USP31, VDR, ZNF239

Column: vlaf042_supplementary_data.pdf-50-SRGN
Genes (61): ARHGEF39, BCL7A, CADPS2, CDCA4, CDKN3, CIP2A, CYCS, DDAH1, DOCK2, EPHA2, ETS1, EVA1A, EXOSC5, GAS6, GGH, HACD2, HMGA2, IL1RAP, INSIG1, KIF20A, LYSMD2, MCM4, MCM8, MICB, MTFP1, MTHFD2, MYH15, NCAPG2, NEGR1, PALM2AKAP2, PCED1B, PCSK9, PLK1, POC1A, PODXL, PPIF, PPRC1, PUS1, RACGAP1, RANGAP1, REL, RNF19B, RPL36A, SDC4, SEMA7A, SLC39A8, SLC43A2, TANGO6, TEDC2, TIMELESS, TNC, TPM1, TRIM55, TTLL4, TUBA1C, VPS37C, VRK1, WDR89, WNT7B, XYLT1, YRDC

Column: vlaf042_supplementary_data.pdf-51-MOCOS
Genes (62): ABCE1, AEN, AFF3, APBB2, ATP1B1, ATP6V0E2, BLTP3A, C3orf70, CAP2, CCNA2, CCNB2, CCNE1, CD47, CEMIP2, CENPN, CFAP251, CLDN4, CTSK, CYP1B1, DBF4, DOCK10, EXOC6, FBXO5, FXN, GLIS3, GMNN, GNAL, GPATCH4, H2AX, HYOU1, INCENP, ITGA1, KPNA2, LIMS1, LIPG, LRRC8D, MARS2, MCAM, MTHFD1, MYEF2, NCAPD3, NOLC1, NOP16, NOP2, PLXNA1, PNPT1, POLA1, POP1, PTTG1, PYCR3, RFC2, RFX8, SAMD4A, SEC23B, SH2D4A, SLC16A3, SLFN13, TARBP1, TENT5C, TK1, TUBA1B, ZGRF1

Column: vlaf042_supplementary_data.pdf-52-PGP
Genes (61): ABHD17C, ADAM12, ATP10A, AURKA, B4GALT6, C5orf34, CYLD, DCBLD1, DCLRE1B, DNMT1, DOP1B, DSCC1, E2F3, EPHB1, ERCC2, EZR, FAM234B, FARSB, GPRC5B, IARS1, KIAA1549L, KIF21A, KIF22, KLF10, LDLR, LMNB2, LRR1, MCM7, MLKL, NAV2, NECTIN3, NFE2L1, NIP7, NUP62, PCNA, PDLIM4, PFAS, PFKP, PHLPP2, PIK3CD, PIM2, PPAN, RAI14, RFWD3, RRAS2, RRP15, SBSN, SLC38A1, SMAD3, SPTBN5, SRFBP1, SUV39H2, TAPBPL, TTC13, TUBD1, USP1, USP13, USP53, WARS1, ZDHHC14, ZMIZ2

Column: vlaf042_supplementary_data.pdf-53-IGDCC4
Genes (63): ATF3, ATG7, ATP8B1, BDNF, C9orf72, CHTF18, CYP2U1, DDX28, DKK1, DPYSL3, EPHB2, EZH2, FAT1, FBXO45, FIGNL1, FOXM1, GRWD1, HEATR3, HGH1, HROB, JCAD, JPT2, KRT7, LIN52, LRRK1, MICALL2, MYC, MZT1, NFKBIB, NIPA1, NUP188, OPA3, OSGIN2, OXTR, POLD3, POLR1A, POPDC3, POSTN, PRDX6, PRORP, RGS4, RIOX2, RNF128, RRP9, SAPCD2, SCLY, SFMBT1, SGO2, SLC1A4, SLC7A6, SMIM13, SOCS3, SORL1, SPEN, SPRYD7, SRM, SSH1, SUSD5, SYNM, TUBB4B, UTP20, WDR43, WNT5B

Column: vlaf042_supplementary_data.pdf-54-YARS
Genes (58): ABCB1, ABHD3, ACHE, ADAMTS8, AK4, AKAP6, ARHGEF28, ARSJ, BCAR1, CACNA1G, CD58, CHN1, CRIM1, CYTH4, DNAJC10, EBLN2, FLI1, GABRA2, GAL, GPR85, GSAP, HAPLN3, HES1, HMBS, IFI35, IL13RA2, INA, ISOC1, ITGA11, KCNK2, LAMA1, LMO7, LRRC8B, LYAR, MEOX1, MSRB3, NUP35, ODC1, OTUD4, PAQR5, PAWR, PDE12, PGAM5, PKM, PTGIR, RAMP1, RARRES2, RNF207, RPP25, SH3RF3, SLC16A6, SLC9B2, SMCO4, SPRY2, TFPI2, TM7SF3, TOMM40, TONSL

Column: vlaf042_supplementary_data.pdf-55-CDCP1
Genes (48): ANLN, ARID3B, BACC1, BRCA1, CCDC88C, CD74, CHI3L2, CX3CL1, CXCL10, CYFIP2, DCBLD2, DGAT2, E2F2, EGFL6, EMID1, EVA1C, FAS, FBXO48, FILIP1L, HES4, ITGA2, LAMC2, LRATD2, MAP3K14, MAP3K9, MBOAT1, MCUB, NDC1, NFE2L3, PARM1, POLA2, POLQ, RASSF5, RELT, RIPOR3, SBNO2, SCAI, SHH, SLC7A2, SPHK1, TACC3, TMEM17, TMPPE, TNFRSF1B, TNFRSF9, TRAF1, TYMP, ZNF90

Column: vlaf042_supplementary_data.pdf-56-ASPM
Genes (64): ABCC3, APOL1, BCL3, CCL2, CD82, CDC7, CENPI, CENPM, CEP128, CLSPN, CNTNAP1, COBLL1, COL19A1, DHODH, DNAH11, GALNT18, GINS1, GLRB, GTSE1, HMMR, HTR2A, ICAM1, IL27RA, JAK3, KCNN2, KIF4A, KLHL5, LACTB, MCM2, MCM5, MMP9, MOXD1, NAMPT, NAV3, NEIL3, NFKB1, NFKB2, NFKBIA, OAS3, OIP5, ORC6, PANX1, PAPLN, PLA2G3, PLA2G4C, POLE2, PPP1R12B, PSME2, PUS7, RAD51AP1, RAD54L, RBL1, RELB, RGS1, SERPINE1, SLC15A3, SLC35F2, SPAG5, SYNGR2, SYNJ2, TRIP13, UBE2T, WDR62, WDR76

Column: vlaf042_supplementary_data.pdf-57-MGP
Genes (64): ADTRP, APOL3, AUNIP, BHLHE41, BMP2, BTN2A2, C3orf52, CD274, CDC20, CDX1, CENPF, CENPK, CENPL, CRYBG1, DLGAP5, E2F8, ECT2, F2RL3, GDF5, GINS2, GPR68, HAUS8, HELLS, HIVEP3, HJURP, IFIH1, IRF1, KIF14, KIF18A, KRT17, KYNU, LIF, LMNB1, MASTL, MCM3, MOB3B, NEK2, PARD3B, PIMREG, PLAU, PNO1, POLR1G, POM121L2, PTGFR, RAB23, RFTN1, RHBDF2, RIBC2, SAMD10, SDF2L1, SOCS2, SOD2, ST8SIA1, STRIP2, TJP2, TNFAIP3, TNFSF18, TRAF2, TRAF3, TTK, VNN1, WWC1, ZSWIM4, ZWINT

Column: vlaf042_supplementary_data.pdf-58-TRIM47
Genes (64): ABHD2, ADAM19, ALDH1B1, ARHGEF4, BARD1, BHLHE40, BRCA2, CCNB1, CDCA7, CDCA8, CDH11, CENPE, CEP55, CH25H, CHAC2, CHI3L1, CLCA2, CPM, DCLK1, DRAM1, DUSP10, DYSF, E2F5, EHF, ESPL1, FANCD2, FGF2, FRMD6, GATA6, IL15RA, IL33, IL6ST, IRAK2, ITGAV, KHK, KIF20B, KIF23, KIF2C, KNL1, LIMD2, LRIG1, MAP7, MICAL2, NUF2, NUSAP1, PLAAT4, PLK4, PMAIP1, RFC3, RFK, SERPINE2, SLC22A23, SLC31A2, SQOR, TAF4B, TCF19, TLR2, TNS3, TPMT, TTC9, UCK2, URB2, XAF1, ZFHX2

Column: vlaf042_supplementary_data.pdf-59-NCEH1
Genes (64): ADAM8, ADAMTS3, ADHFE1, ANK2, ATAD2, C1R, CCDC28B, CCNF, CDC25A, CDCA5, CILP2, CXADR, DDIAS, DDX21, E2F7, EME1, EML5, ERAP1, FAM111A, FEN1, GPR176, HSPA12A, HTR7, ITPR1, KIF15, KRT80, LRRC36, LYPD1, MAD2L1, MELK, MKI67, MMP3, MYO1E, NETO1, NFKBIE, NKX3-1, NUAK2, OSMR, PAQR4, PDPN, PLXDC1, PTGES, PTX3, RASGRP3, RECQL4, RFC4, RHBDL2, RNF145, SASS6, SCUBE3, SKA3, SLC2A6, SPC24, SQSTM1, ST8SIA6, TAP1, TDO2, TLCD1, TNFAIP8, USP49, VCAM1, VEGFC, WDR4, ZNF385D

Column: vlaf042_supplementary_data.pdf-60-IL7R
Genes (64): ALDH1A3, ANO9, APLF, ATF5, BCL2, BRI3BP, BUB1, C1S, CADM1, CAMK1D, CDCA2, CDH4, CDK1, CIMAP1B, CITED4, COL22A1, CSF1, CST1, CTPS1, CYP7B1, DAG1, DTWD2, DUSP8, ENC1, FANCA, FBXO34, FGD6, FMNL1, FOSL1, GINS3, GJC1, GPR39, HASPIN, HSPB3, IQGAP3, JUNB, KCNS3, KCTD8, KIF18B, KIF24, KNTC1, LVRN, MSC, MTSS1, NOC3L, NPAS2, NR2C2AP, NTM, OLR1, PHLDA2, PRSS36, REPS2, ROBO1, RRS1, SLC30A1, SLFN11, TACSTD2, TEDC1, TMTC2, TYMS, USP18, VXN, WNT10B, ZNF267

Column: vlaf042_supplementary_data.pdf-61-RELN
Genes (44): ACSL5, APOL6, ATP6V0E1, BIRC3, BLM, BMAL2, CD200, CDC45, CDC6, CFB, DEPDC1, DIO2, DNAH5, FAM111B, FICD, FMN1, HDAC9, HFE, HLA-B, IFRD2, IL32, INMT, ITPRIPL1, L1CAM, MAP3K5, MCM10, NDC80, NME1, P3H2, PIGW, PIM3, PNP, POU2F2, PSMB10, PSMB9, RAD51, SH2D5, SLC28A3, SLC44A4, SULT1C4, TFRC, UHRF1, WDHD1, XRCC2

Column: vlaf042_supplementary_data.pdf-62-DERL3
Genes (65): ADM2, ANKRD1, ASF1B, ATAD5, B4GALNT2, BUB1B, C3, CCN4, CCNE2, CDH6, CENPA, CENPU, CKAP2L, CLDN1, CTSS, CXCL1, CXCL5, CXCL6, CXCL8, DEPP1, DIAPH3, DLL4, DTL, E2F1, ESCO2, EXO1, GFRA1, GRAMD2B, HBEGF, IL34, IL4I1, KLF5, MAP3K8, MFSD2A, MYBL2, NCAPG, NCAPH, NNMT, NOCT, PBK, PKMYT1, PTGER4, QPCT, RRAD, RRM2, SACK1D, SGMS2, SGO1, SHCBP1, SKA1, SLC1A1, SLC39A14, SLC7A1, SLIT2, SPC25, STX11, SULF1, TAC3, TICAM1, TICRR, TNFSF4, TOP2A, UBE2C, UGCG, ZNF367
